Paper: PMC9869665
Source: Rummagene, which extracts columns of genes from supplementary tables. Genes are given as human symbols even where the study used another organism, and not in the table's order.

Column: v1.xml-Table_1-gene_names
Genes (43): RPA1, ETFA, ACP1, ALDH7A1, THUMPD1, EDC4, NUDT11, SAAL1, DNAH8, HSPH1, CLTC, PSMA6, HNRNPK, RPS8, RPL8, FAHD2A, CCAR1, GLO1, TLN1, ALDH9A1, NAA10, PTBP1, PKM, ITPA, ACADM, SAE1, MTAP, MDH2, PHGDH, CAND1, TXNDC5, NANS, PDIA4, PTGES3, DHX9, XPNPEP1, MIF, PA2G4, SRSF3, HSPA4L, ACAT2, FKBP4, RPS12
